Paper: PMC11579186
Gene lists read by software from the paper's tables and supplementary files (Rummagene). Names were converted to human gene symbols, whatever the organism studied; row order is not kept.

Column: 216_2024_5603_MOESM1_ESM.xlsx-Supplementary_Table1-Unnamed_2
Genes (33): A2M, AHSG, ALB, AMY2A, APOA1, BCHE, C1QB, C3, C4B, C5, CFP, CP, CRP, FGG, FN1, GPX3, HBA1, HP, HPX, IGF1, IGF2, MPO, ORM2, PKM, PLG, RBP1, SERPINA1, SERPINA7, SERPINC1, SERPINF2, SHBG, TFRC, VWF

Column: 216_2024_5603_MOESM1_ESM.xlsx-Supplementary_Table3-Unnamed_1
Genes (26): ACOT6, APOF, B4GALT1, CD163, CFI, CHD9, COLEC11, CPAMD8, DNAH9, DNASE1L3, F9, FETUB, GTF2F2, LRIF1, LRRC56, NDUFB6, PLEKHG1, PLTP, RYR3, SERPINA11, TIMP1, TIMP2, TRIM36, TRPC4, VCL, WDFY1
